Source: Rummagene, which extracts columns of genes from supplementary tables. Genes are given as human symbols even where the study used another organism, and not in the table's order.

Genes (6): MST1R, MST1, SPINT1, HGFAC, MET, HGF
Column: v1.xml-Table_1-Gene

Paper: PMC10798370
